Gene lists read by software from the paper's tables and supplementary files (Rummagene). Names were converted to human gene symbols, whatever the organism studied; row order is not kept.

Genes (12): HSPA6 HSPA1L HSPA2 HSPA14 HSPA1A HSPA12B HSPA12A HSPA8 HSPA13 HSPA1B HSPA9 HSPA5
Column: 41419_2026_8428_MOESM12_ESM.xlsx-Sheet1-HSP70_family_in_human

Genes (6): GAPDH CCN2 CCN1 CD44 HSPA5 YAP1
Column: 41419_2026_8428_MOESM13_ESM.xlsx-Sheet1-The_sequences_of_RT-qPCR_primers_and_used_in_this_study

Genes (750): CUL1 UBE2M NFX1 SUMO2 FBLN7 NFKBIA DPH1 TTC13 VCAM1 GCNT1 IVNS1ABP PRPF31 NYX EMC1 MPRIP PPIB EPHB2 LDHAL6B ADRB2 CDC37 RBM39 ATXN3 RPL14 SMOX WDR77 G3BP1 IL17B ARPC4 SERPINA10 BAG1 SNAI1 MCFD2 ING3 DDX5 LRP1B CRP AIF1 CFTR DPP4 ASXL3 ITLN2 BTLA TIMM50 SNW1 CHST8 VDAC1 KIF11 BRAF EEF1A1 LRP1 DMKN EDEM3 CSE1L IDS CD44 AIMP2 ARRB2 HUWE1 CHID1 CCNJL EP300 PPP1CA GALC RAP1A FBXO43 PRSS2 PTPRF CEP57 CSH2 KPNB1 LCN6 VWCE FOLR1 CASS4 ASPH SRC MATN4 MFAP5 TMX1 RETN SIRPA NRIP1 NUP62 EGFL6 HEY1 CBL TAFA2 SVIL SYCN PROZ TP53 HNRNPU STUB1 PTPRN P4HA1 RECQL4 DYRK2 PODXL NPM1 SPCS3 ILDR2 CDC45 CNN3 BRCA1 CALR3 MYC RBP1 STK26 EFHD1 TOR1B INSL6 PAN2 HDAC5 DDOST TCTN1 GPC4 MANF RUNX1 NOS2 TPT1 MYORG PLD4 TFG GFAP XPO5 FZR1 LCN12 LYPD1 ACTG1 BAP1 RNF4 FOXO1 SPOP CALD1 NCEH1 TRAF2 RC3H2 COPA DHH RAF1 BMX TFRC MET NCOR2 NPB CKAP4 SUPT6H CMA1 IKBKB RAB1B PLEC AGR2 CNPY2 MAP1B STIP1 EPS15 LDLR CRY1 NMB PRPS1 CYLD PTK6 LCK AKT1 OLFM4 SDF2 BTF3 WASF3 AGO4 ABCF3 MAP4 PAWR P3H3 STAG1 ZNRF4 OTUD3 EIF3D IPO9 FLNC PTMA PRDX1 CRLF1 DTNA IKBKG PAK2 VAPA FIBIN DHX15 SPMIP8 SUSD4 RPN1 OTUD4 PIAS1 LEP CALU ECEL1 ZMYM6 TTC17 SPECC1L IDI1 SIAH2 PI15 NCBP1 SF3B2 KCTD9 PML CHD3 ANXA2 MCM2 BIRC3 HLA-DRB3 DVL2 CRTC3 TAB2 PTBP1 ICAM4 KNSTRN IQCB1 BRD4 TRIB2 PWP1 ITM2C FAS MAPT GAA WFDC6 MYCN CUL4A SNRPD1 TMEM67 LOXL2 NR3C1 REL MFN2 NAAA ERO1B CEP76 KLK5 CEP70 CTSG ASIP BTNL2 BCAR1 BTAF1 EPHA7 PCDH7 MAGT1 GRB10 STT3B TRIM21 RAC3 NAPSA FLNB ARPC3 EEF1D MAST1 CPT1A ERCC6 CUL3 WNT7A CIC MTCH2 NOMO1 NSG2 POLR3H CCDC8 GNB1L HYAL1 ROR2 P4HA3 EWSR1 JUN CALR LRRK2 ACTN4 XCL1 ZNRD2 MRC1 LOXL3 RPN2 KIF22 HSPB1 NCBP2 NTRK1 SKI DAG1 C1QC OBSCN UBE3A TLR9 HYOU1 RNF8 HADHA H2AX WNT9B ASXL2 UBL4A MEX3C SPCS1 GRB2 COMP PPT1 CAND1 NDRG1 AMFR IFT88 RNF31 COPS5 CUL5 IQCC GHRL CTBP1 VSIG8 SPRTN MYCBP AAK1 FUS CDC73 LTA SYCP1 KLK3 GATA4 GDF15 ARSK DGCR8 NFKB2 IL7R RC3H1 FSCN1 IKZF1 RIPK3 DCUN1D1 LSM4 SERPINA1 PRPF19 PRKN GLA WNT5A AURKB FNIP1 RBM10 GRN RBM14 SYNE3 PDIA4 RSPO3 MYL6 TRAF6 BRPF3 PRAP1 PPP1R3A WAPL RCN2 PLD6 PDE3A CST11 SPCS2 TAB1 POLK MATK RGS11 BMI1 RRAGD NME2 FN1 LAMB2 ANO3 BTRC IFI6 KCND3 EFEMP1 IPO7 LARP7 NME1 KISS1 INHBE PALM2AKAP2 CRK CNTRL PRKDC MYL1 MYO1C ZEB1 CASP7 MMS19 PTPRO TCTN2 ALK PRTN3 INSL3 SYT9 DDIT3 CD48 CSK LTBP2 WNT4 POTEE EEF1G YAP1 UCHL1 PRELP HMGB1 PPARG TJP2 EMC2 COPS6 TINAG ASGR2 GNAI3 ITLN1 PLCL1 IKZF3 AURKA LMAN1 BLK NTF3 LAMB1 GALNS CFB ARIH2 MYH9 PHGDH MTCL1 TBK1 STAU1 GSK3A AKAP1 NUCB2 ASTL EED CTCF ESRRB APC LYPD4 TSHB CKAP5 RAB5B ACE2 PHIP NR4A1 TMOD3 EMID1 CGNL1 NPTXR STK4 G0S2 SNRPD3 WWTR1 ELK1 KLK1 ERBB3 UBE2T EPHA8 HDAC4 FAF1 FLNA TGM2 TPM3 NENF TIGAR TGFB1 PPP4R4 STMN1 P2RX2 GGH LYZL2 RAD50 ARAF FMR1 MAST3 CTSV FUT7 ATF6 SEC62 CHST2 PRSS50 INHA CHST6 PDIA3 PPIE GHITM GAB2 P4HB AHSA1 BMP2K NEDD8 LAT2 HCK PIGK SYNE2 GAST UPK3B NUCB1 MYO6 PLAC9 BMP4 PRDX4 CD1E MMP28 EEF1B2 STT3A PODN DUS4L ACAP1 WNT2 BRD7 EMC7 TMC6 ARRB1 RIOK1 NGB DDX24 REST HPSE2 IPO5 ASGR1 SIL1 RIPK4 C9orf78 RAB10 CDC42BPG PDIA6 PON2 EFHD2 BAG6 BECN1 TFCP2 CDHR4 SYPL2 MYDGF FYN HNRNPK NPTX1 IKBIP TNIP1 GLRX3 SERPINF1 WDR76 UCN3 ISLR MATN3 ERP29 DDX3X APOB NEK2 RTN4 FCN3 RCN1 CARF OTUB1 GPC5 LAMC1 EDEM1 PA2G4 PRDM1 RBBP8 PABPC4 NTRK3 RNF38 PSME3 INSL5 MOGS TCTN3 SPTBN1 GPRASP1 XPO1 TIMM13 MAMDC4 TNF APBB1 PHB1 ATP5PD SPAG4 ZDBF2 HDAC2 PALLD PATE1 ACTB FBXO25 XAF1 CEP72 RET RNF40 OGT MPPE1 MYOF MYO1B P3H1 KRT8 BCAP31 WWP2 FMNL1 ADARB1 PDPK1 CDC20 NDST2 DPEP3 RUFY1 PNOC RIPK1 WNT3A TOR3A HLA-DRB5 FBXO7 GSK3B NBDY HNRNPD DNHD1 ESR1 UBE2S HAUS2 LGR4 NFKBIB INPPL1 OBSL1 ROS1 PIGZ TYRO3 INSR WDR5 MT-CO2 LAMA1 TCF15 INS TMED2 PPIA NCK1 HDAC6 SYVN1 CUL7 FUT8 PCBP1 ARSI TAF15 TUBGCP4 HLA-C CDK2 VWF TSHR HAX1 IL5RA SPART HSPA9 FGD5 DNMT1 NFKB1 NUAK1 OS9 TPST1 PARK7 LY6H CKAP2 AICDA PRMT1 UCHL5 NOP56 CD8A GPX7 NCOA1 CUL4B EGFR SLC25A6 U2AF2 KCTD5 RELB ZUP1 ERAP2 SIX1 EDC4 LIMA1 BMP1 LMO7 COCH NFKBIE APOA2 SEC63 RIN3 CPEB4 PHB2 IGF1R DOCK9 PAGE4 LY86 ZPBP2 TANK FBXO6 EGFL8 HNF1B TOP3B SUN2 RAI14 ID2 CDK7 TMTC3 BAG3 CHD4 FCN1 GDF11 MEPCE NT5C3A COL4A5 ERBB2 TMED9 VHL ERO1A ACTN1 AAR2 BAG2 SHC1 MCPH1 IGLL5 FAF2 PLOD3 CDC5L RNF43 CAPZB PLOD2 ERH AIRE PLOD1 CDK9 MCM8 STON2 NR2C2 BACE1 ASXL1 RBX1 PINK1 LAMP1 TIGD5 HELLS LUZP1 UBC ARSA CUL2 GANAB ERN1 YAF2 PAEP MYL6B GLDC MYH10 PARD3 UTS2 FLII GNAI2 EGFL7 UFL1 ARMC5 IL25
Column: 41419_2026_8428_MOESM15_ESM.xlsx-Sheet1-Unnamed_2

Genes (562): SF3B1 MYH14 ZNF414 TMCO1 RPS26 HNRNPU CPSF6 CCT8 NNMT VDAC2 PDS5A ESRP2 SCCPDH PITPNB RPL4 LAMA3 DNAJA1 C8orf89 TTN KDM5A GFPT1 PKDREJ THOC2 AASS UPF1 DNAJA2 AHSA1 SLCO1C1 CORO1C RPS13 CAP1 RP1 RPL27 LAMB2 SRSF7 CCT3 SLC25A3 SPCS1 OR2A4 RBBP4 TARBP1 CLIP1 RFWD3 MYBBP1A TPM1 ERCC2 RPL19 IMPDH2 TAT MYCBP2 XRN1 HNRNPL RPS20 NONO RPL27A FEN1 C1orf35 PPP4R3A ZNF638 CD81 MYO7A SERPINH1 YWHAG LRRC59 RUVBL1 UMPS APOB OTOGL LOXL2 TMTC3 TRPM3 RPL14 PPFIA3 NCAPD3 SMARCA1 H1-10 PUM3 FER1L6 IBSP FREM3 CFTR NUCLEOLIN LMNA VCPIP1 ELF2 CYB5R3 KSR1 SNRPD3 FAM186B H1-0 SCIN AP2M1 RPL7A SSB USP8 SNRPA AP2A2 DDX18 RPS23 USP14 TENT5D NGDN WDR48 PHB2 SRP68 DCD SYTL4 PRPSAP1 FRG1 CCDC90B YWHAZ CAPS RPL3 RPS11 UQCC1 CLIC1 GPD2 SRSF10 RPS5 TUBB3 HOXA1 FSIP2 ALDH18A1 GRIK1 RPS27 KIAA1614 RDH11 H1-5 ACTR2 RPS4X CCDC40 FSCN1 COPS7B ARMC8 DAD1 FTSJ3 PFN1 LLPH AP2S1 RPS9 NF2 CAV1 RPL13A EIF2AK2 NAA25 NOTCH1 BRCA2 MICALL2 RPS3A KRT2 RBM28 RPL32 TRMT61B RPL23A DBN1 NCBP2AS2 PRAMEF22 RPL37A VDAC1 BHLHE41 FGF2 RPL5 XPO1 RPL15 ENO1 CKAP4 ARHGEF18 TAGLN2 P4HA1 FSAF1 GTPBP4 SAMD15 EDIL3 ULK1 NME1 DNAH5 RPL38 ZNF844 USF2 CCT4 ATP5F1C RPL7 RPS28 MVP RPS14 COPS3 PCBP2 RPL26 CAVIN1 F11 LIPN MACF1 LRFN2 RBMX CAPZA1 PEX11B RANBP17 VCP RPS8 HSPH1 BATF2 PIAS2 SNRPD2 YBX3 H1-4 CREBRF PDE6C CCNC LRTM3 VAPA RPSA RPL36AL PSMA7 RPL29 CAPZB CFB S100A6 RCN2 FMO1 EIF3F PABPC1 FIG4 RPL11 INTS6L HNRNPA2B1 DPYSL4 TP53BP2 VN1R3 NACA FBL RPS16 WFDC10A MYH9 SPOCK1 DDX27 MAGED4 RPL36 SFTPB CSE1L CCT6A TUBB2A PPP1CA GJA9 CRYZ DNAJC19 ANXA1 EIF5A H1-2 RPS17 RPS19BP1 MOB2 ANGPT2 TXN LYZ JAK2 DDX5 YIF1B RNF216 GOT1L1 ITGB4 TFRC PTBP1 SSR4 ILF2 XRCC6 AFAP1L2 KRT14 UTS2 TEX10 GNG11 DDX3X NEXN CSNK1E TENM2 BBS4 CECR2 PAICS HSP90AB1 IER2 KRT19 SLC44A3 RPL35A SELENOW MYH2 EIF4A3 ZNF831 CFAP107 RPLP2 ZNF726 G6PD SNW1 FXR1 RARS1 MRPL2 PPP2R1A RPL9 RIPOR2 RPS7 KNTC1 ARHGAP26 ATPSCKMT RAB1B GNL3 FH RLF GDI2 RPL8 PCBP1 STARD9 SURF6 PARN MRPS7 GOLT1B SDCBP S100A8 UBA52 NHERF2 CSNK1D GRIP1 SLC22A4 STXBP4 IPO5 RTTN COPB1 RPL12 CENPA AURKAIP1 HP1BP3 ARL6IP1 MYH13 HNRNPF PSMC2 ABCF1 SMCHD1 PRPF19 NPEPPS RPS18 LRRIQ1 FAT3 NOC3L YBX1 TLN2 HNRNPD RPL18A GPI EEF1D GSE1 MAGI3 DOCK2 PHEX SMC2 RPL21 LMNB2 MAPRE1 SNRNP70 ZFC3H1 SFXN1 HNRNPH1 ARL6IP5 RPL22 DNM1L CNOT6 EIF4A1 PABPC4 FAU YWHAH NRG1 SH3BP2 IZUMO2 FLNA PDIA6 U2AF1 RAB22A RAB13 SNRPA1 TLN1 SPTBN2 DLC1 LUC7L2 GOLGA3 ARF4 ACTN4 WWTR1 SLF2 AP1M1 PRC1 PABPN1 YWHAQ RPL18 LMNB1 TOP1 UQCRQ RALY RRP12 GNL2 VPS51 AGBL4 ISG15 PHKA1 RPS6 DDX17 ELAVL1 EEF2 NCAPD2 ASH2L KPNB1 RDX PLIN3 PLCH1 MDH2 CANX KHDRBS3 PTGES3 PRKCSH KLK11 MRPL4 CCT7 SLC38A10 ACTG1 INTS6 C1QB HNRNPK ASPH USF3 TAF3 TNPO1 NOM1 DDB1 FAF2 ANKRD30B RPL10 RPL35 KIAA0319L RPS15 SRSF9 RHOC EEF1G UBXN4 KRT1 HNRNPAB RPS12 SF3A1 LDHB ZDBF2 P4HB PADI3 CNN3 LUZP1 ZBTB20 DDX56 ALB VDAC3 RPL37 RIMBP2 USH2A AP2A1 HEPACAM2 RPL13 NUDT21 TTC6 EIF1AX PLCB4 HMSD TUFM MAGI1 LYAR MCM7 RPS3 RPN1 SRP14 REXO4 DPP9 HNRNPC ATG16L2 ZNF280C SAFB SPATA31H1 SYNGR2 DIABLO TSHZ1 CD4 PCNA OSTC RPLP0 THSD1 RPRD1A SREK1IP1 NOP16 HNRNPM MGA RPS25 RAB5C RACK1 NIN NPM1 BCO1 RPL28 MYH10 HNRNPA0 PCMT1 SH2D1A PGAM5 TINF2 ANK3 CD44 DNAH14 RYR3 EIF2S2 KRT9 TSFM RPL23 MYL6 SLC25A5 XRCC5 PTPRR HSF2BP MRPL16 COL11A1 GOLGA5 SKP1 KRT5 AHCY PDZD2 MISO1 EIF4G3 GLS MFSD6 EZR SLTM SFN RPL31 RAN HSPD1 KHDRBS1 RPS24 FAM161A PRDX1 PRODH2 INPP5A IQGAP1 PPL SUGT1 YAP1 RPL34 RPL6 CDNF XRCC1 AHNAK2 CAND1 CEP295 DOCK3 PIP KIAA1549L SFPQ LRRC41 FILIP1 TUBB MRPS5 HSD17B12 KMT2A KRT10 MARCKS
Column: 41419_2026_8428_MOESM16_ESM.xlsx-Sheet1-Unnamed_4

Paper: PMC12895041
